Gene lists read by software from the paper's tables and supplementary files (Rummagene). Names were converted to human gene symbols, whatever the organism studied; row order is not kept.

Genes (936): A2M, ABCA9, ABHD14B, ABHD3, ABLIM3, ACE2, ACOD1, ACOT7, ACSBG1, ACSM3, ACYP1, ADAM8, ADAMDEC1, ADAMTS12, ADH4, ADORA2B, ADRA2A, AEBP1, AGMO, AGR2, AGTRAP, AGXT, AHNAK2, ALAS1, ALDH1A1, ALDH1A3, ALDH1B1, ALDH6A1, ALOX15, ALOX5, ALOX5AP, ALPL, AMPH, ANG, ANGPT1, ANKRD66, ANLN, ANO1, ANO4, ANXA10, ANXA6, AOX1, APOBEC1, APOBEC2, APOBR, APOD, APPL2, AQP9, AR, AREG, ARHGEF39, ARID5A, ARMC6, ARMCX1, ARMCX3, ARRB1, ASB13, ASB17, ASF1B, ASGR1, ASNS, ASPA, ASPM, ASXL3, ATAD2, ATG9B, ATP10D, ATP11A, ATP1A2, ATP2A3, ATP2C2, ATP6V0A4, ATP6V0E2, AURKA, AURKB, B3GALT2, B3GALT5, BAZ1A, BBOX1, BBS2, BCAS1, BCKDHB, BCL10, BCL2L15, BCL3, BCO2, BEND7, BIRC5, BLM, BNIP3, BORA, BRCA2, BRIP1, BTLA, BUB1, BUB1B, C1GALT1, C1QTNF4, C2CD4C, C3, CACNA1G, CACNB3, CADM2, CALCB, CAMK2N1, CAP1, CAPSL, CAVIN2, CBLN1, CBR1, CCDC149, CCDC177, CCDC183, CCDC88B, CCL25, CCN1, CCN4, CCNA2, CCNB1IP1, CCNB2, CCND2, CCNE1, CCNE2, CCNF, CCR1, CCR6, CCR7, CCSER1, CD177, CD244, CD27, CD300LF, CD37, CD3D, CD44, CD55, CD79A, CD79B, CD83, CDA, CDC20, CDC25C, CDC42EP2, CDC45, CDC6, CDC7, CDCA2, CDCA3, CDCA5, CDCA8, CDH19, CDHR1, CDK1, CDKN1A, CDKN1C, CDT1, CDX4, CENPA, CENPE, CENPF, CENPH, CENPI, CENPK, CENPL, CENPM, CENPN, CENPP, CENPT, CENPW, CEP55, CERCAM, CERS3, CFAP70, CFH, CGREF1, CHAD, CHAF1B, CHCHD10, CHCHD7, CHDH, CHEK1, CHIT1, CHP2, CHPT1, CHTF18, CKAP2, CKAP2L, CKS1B, CKS2, CLCA1, CLCA2, CLDN10, CLDN2, CLEC11A, CLEC2L, CLEC6A, CLEC7A, CLSPN, CLU, CMA1, CMPK2, CMTM8, CNFN, CNTFR, CNTNAP2, COL1A1, COL1A2, COL23A1, COL6A1, COL6A2, COMP, COQ8A, CORO1A, CPQ, CPS1, CPT1B, CR2, CRABP2, CRACR2B, CREB3L1, CREB3L2, CREB3L4, CREB5, CRHBP, CRIP1, CRISP1, CRISP3, CRISPLD2, CRYAB, CRYBA1, CRYBA2, CSF2RB, CSF3, CSF3R, CSN1S1, CSRP2, CTLA4, CTPS1, CTSF, CTXN1, CTXN3, CXCL1, CXCL13, CXCL2, CXCL3, CXCL5, CXCR2, CXCR5, CXXC4, CYP26B1, CYP2R1, CYP2S1, CYP51A1, CYTIP, DACH2, DBF4, DBP, DCAF12L1, DDIAS, DDX39A, DEPDC1, DHFR, DIO1, DIO2, DIXDC1, DLEU7, DLGAP2, DLGAP5, DMBT1, DMKN, DNA2, DNASE1L3, DPPA4, DPYSL3, DSCC1, DTL, DUSP4, DUSP5, DYNAP, DYNLRB2, E2F7, E2F8, ECM1, ECT2, EGF, EGR1, EGR2, EGR3, EHHADH, ELF5, ENO3, ENPEP, ENPP5, EPHA2, EPHX2, EPS8L1, ERAS, ERCC6L, ERLN, ERN2, ERVW-1, ESCO2, ESPL1, ESRRG, ETFBKMT, EXO1, FABP5, FADS6, FAH, FAM110B, FAM114A1, FAM13A, FAM171A1, FAM174B, FAM20A, FAM20C, FAM25C, FAM3D, FAM43A, FAM47E, FBXO31, FBXO5, FCGBP, FCGR2B, FCMR, FCRL1, FDFT1, FEN1, FER1L6, FGD2, FGF1, FHL1, FIGNL1, FJX1, FKBP11, FMN1, FMO2, FMO3, FN3K, FOLR1, FOS, FOSB, FOXA3, FREM2, FRY, FRZB, FSCN1, FXYD2, FYB1, FYN, FZD4, GABBR1, GALNT10, GALNT5, GALNT6, GALNTL6, GAREM2, GAS2L3, GASK1B, GBP6, GCNT1, GCNT3, GDF9, GEN1, GFPT2, GHR, GIGYF1, GIMAP8, GINS1, GINS2, GIPC2, GJA4, GJB4, GJB5, GKN1, GLIS1, GLO1, GLT8D2, GMPPB, GMPR, GNA14, GNAI1, GNB5, GNG13, GNG7, GNMT, GOLM1, GP2, GPC3, GPR153, GPR171, GPR183, GPSM2, GRHL3, GRP, GSDMA, GSTA3, GSTK1, GSTT1, GSTT2, GZMA, GZMM, H1-4, H2AX, HASPIN, HDAC11, HDAC5, HDC, HEBP1, HEG1, HELLS, HEXA, HEYL, HIRIP3, HLCS, HLX, HMGCR, HMMR, HNMT, HOMER2, HOXD9, HPGD, HPN, HS3ST1, HSD17B2, HSD17B7, HSH2D, HSPB8, HVCN1, IAPP, ICA1, ICOS, IDI1, IFI44, IGDCC4, IGFBP3, IKZF1, IL13, IL15, IL17RD, IL18RAP, IL1A, IL1B, IL1RN, IL22RA1, IL2RG, IL33, IL36A, IL36G, IL7R, INCENP, INSYN2B, IQGAP3, IRS1, ISX, JADE2, KBTBD11, KCNE3, KCNJ13, KCNJ16, KCNJ5, KCNQ1, KCTD11, KDELR3, KIF11, KIF18B, KIF20A, KIF20B, KIF22, KIF23, KIF2C, KIF4A, KIFC1, KLF10, KLF15, KLF9, KLHDC1, KLK10, KLK13, KLK8, KLRG1, KMO, KNL1, KNTC1, KPNA2, KRT13, KRT16, KRT17, KRT18, KRT76, KRTAP16-1, KRTDAP, LAMA2, LCN2, LELP1, LEMD1, LGALS9, LHX6, LIG1, LIPC, LIPG, LMAN1L, LPAR1, LRP8, LRR1, LRRC36, LRRC51, LRRC63, LRTM2, LTB, LTBP1, LTF, LY6D, LYPD6, LYPD6B, LYPD8, LYRM7, LZTS1, MAB21L3, MACROD1, MAD2L1, MAGEH1, MANSC1, MASP1, MCEMP1, MCF2L, MCM10, MCM2, MCM3, MCM4, MCM5, MCM6, MCTP1, ME3, MEFV, MELK, MELTF, MFAP4, MFSD2A, MGARP, MGST2, MID1, MKI67, MKRN2OS, MLKL, MLPH, MMP2, MMP3, MMS22L, MPO, MROH2B, MS4A1, MS4A18, MSGN1, MSLN, MSMO1, MSRB2, MTHFD1L, MTHFD2, MTTP, MUC16, MUC5AC, MUC5B, MVK, MX1, MXRA8, MYB, MYBL2, MYO1B, MYO5C, MYOM2, MZB1, NAP1L3, NAT8, NCAPD2, NCAPG, NCAPG2, NCAPH, NDC80, NDN, NEIL3, NEK2, NEK3, NEK5, NELL1, NEU2, NFATC2, NFIL3, NFYA, NGEF, NHLRC1, NID1, NIN, NMNAT2, NMU, NOL4L, NPY2R, NR1D1, NR1I4, NR3C2, NR4A3, NTN1, NUF2, NUPR2, NUSAP1, OASL, OGN, OSBPL6, OSM, P2RX4, P2RX7, P2RY10, P2RY2, PADI1, PADI4, PALMD, PARD3B, PASK, PBK, PCDH19, PCDHB7, PCDHB9, PDE2A, PDE4D, PDHA2, PDIA5, PDK2, PGAP4, PIF1, PIGR, PIGZ, PIK3IP1, PIK3R3, PIK3R5, PLA2G7, PLAAT3, PLAT, PLAU, PLAUR, PLBD1, PLCE1, PLK1, PLK3, PLK4, PLS1, PLVAP, PM20D2, PMAIP1, PMVK, PNLIPRP1, POLA1, POLA2, POLE, POLE2, POLI, PON1, POU2AF1, PPARG, PPARGC1A, PPBP, PPFIA3, PPM1N, PPP1R15A, PPP1R1B, PPP1R9A, PRC1, PRG2, PRIM1, PRIM2, PROCR, PROKR2, PRR11, PRR15, PRR15L, PRSS12, PRSS22, PRXL2B, PRXL2C, PSAT1, PSRC1, PTGFR, PTGIS, PTPN22, PTPRC, PTPRD, PTPRN2, PTPRU, PXDC1, RAB17, RAB37, RAB6B, RABAC1, RACGAP1, RAD51, RAD51AP1, RAD54B, RAI2, RAMP1, RAP1GAP, RAPGEF3, RASGRP1, RASSF8, RASSF9, RBP1, RCC1, RECQL4, REG3G, REP15, RFC4, RFLNA, RGCC, RGS13, RILPL1, RIMKLB, RIPK3, RNF183, RPS6KA6, RRAGD, RRM1, RRM2, RSAD1, RUNX3, S100A1, S100A13, S100A3, S100A8, S100A9, SAA1, SAA2, SAMSN1, SCRN2, SEC14L3, SEC14L4, SEC16B, SELENBP1, SELENOP, SELL, SELP, SELPLG, SEMA3B, SEMA3E, SEPTIN11, SERPINB2, SFN, SGO1, SGO2, SH2D1A, SH2D5, SHCBP1, SHISA2, SHMT2, SIAH2, SIK1, SKA1, SKP2, SLC15A2, SLC17A5, SLC17A9, SLC18A3, SLC1A1, SLC22A17, SLC22A3, SLC24A3, SLC25A23, SLC26A4, SLC34A2, SLC35F3, SLC38A1, SLC44A3, SLC46A1, SLC47A1, SLC60A1, SLC6A14, SLC7A4, SLC7A5, SLCO4C1, SLITRK6, SMC2, SMC4, SMIM3, SMOC2, SMPD3, SNX31, SOCS3, SORCS2, SOX7, SPA17, SPAG5, SPARC, SPATA6, SPC24, SPC25, SPDEF, SPDL1, SPIB, SPINK5, SPRR1A, SPRR1B, SPRR2D, SPRR2F, SQOR, SRGN, ST18, ST3GAL3, ST3GAL5, STARD4, STARD8, STAT4, STEAP4, STIL, STING1, STMN1, STOM, SULT1A1, SULT1C2, SV2C, SYBU, SYCP3, SYNPO2, SYT7, SYTL4, TACC3, TATDN3, TBC1D10C, TC2N, TCEA3, TDRD12, TEAD4, TENM2, TENT5C, TERB1, TFF1, TG, TGFBR3, TGM1, TGM3, THEMIS2, THNSL2, THPO, TIMELESS, TIMP1, TIMP3, TIPIN, TK1, TLCD4, TLR1, TMC5, TMC7, TMEM132C, TMEM140, TMEM213, TMEM236, TMEM239, TMEM25, TMEM38B, TMEM45A, TMEM45B, TMPRSS11D, TNFAIP2, TNFAIP3, TNFRSF11B, TNFRSF12A, TNFRSF13C, TNFRSF18, TNFRSF19, TNFSF9, TNNT2, TNS2, TOGARAM2, TOP2A, TOPBP1, TOX3, TPD52L1, TPM2, TPPP, TPTE, TPX2, TRAIP, TREM1, TRIB2, TRIM15, TRIM3, TRIM46, TRIM47, TRIM5, TRIM59, TRIP13, TRIQK, TRNP1, TRPA1, TRPC4, TRPV4, TSACC, TSPAN13, TSPOAP1, TST, TTC22, TTC36, TTK, TTLL7, TYW2, UBE2C, UHRF1, UMOD, UNC5CL, UNG, UPB1, USP2, UTS2R, VCAM1, VEPH1, VIPR1, VLDLR, VMAC, VPREB3, VPS45, VTCN1, VWC2L, VWF, WDFY4, WDHD1, WFDC1, WNK4, WNT11, WNT5B, WNT9A, WSCD1, YIPF1, ZBTB20, ZC3H12A, ZC3H12D, ZC3H6, ZDHHC1, ZMAT1, ZMYND12, ZWILCH
Column: 40246_2026_992_MOESM2_ESM.xlsx-DEGs-DEGs

Genes (234): ACE2, ADRA2A, AEBP1, ALDH1A1, ALOX5, ALPL, AMPH, ANG, ANO1, ANXA6, APOD, AR, AREG, ARRB1, ASPM, ASXL3, ATP11A, ATP1A2, ATP2A3, BCKDHB, BCL10, BIRC5, BRCA2, BRIP1, C3, CAP1, CCNA2, CCNF, CCR1, CCR6, CCR7, CD27, CD44, CD55, CD79A, CD83, CDC20, CDK1, CDKN1A, CENPP, CERS3, CFH, CHCHD10, CHEK1, CHIT1, CLDN10, CLEC7A, CLU, CMA1, COL1A1, COL1A2, COL6A1, COMP, CORO1A, CPS1, CR2, CRHBP, CRYBA1, CSF3, CSN1S1, CTLA4, CXCL1, CXCL13, CXCL2, CXCL5, CXCR2, CXCR5, DHFR, DIO2, DMBT1, DNA2, DNASE1L3, ECM1, EGF, EGR1, EHHADH, EPHA2, EPHX2, EXO1, FABP5, FAH, FAM13A, FCGR2B, FDFT1, FEN1, FGF1, FHL1, FOS, FREM2, FZD4, GHR, GIGYF1, GINS1, GJA4, GJB4, GNAI1, GP2, GPC3, GRHL3, GRP, GSTT1, GZMA, HDC, HELLS, HEXA, HEYL, HLCS, HMGCR, HNMT, HPGD, IAPP, IGFBP3, IKZF1, IL13, IL15, IL17RD, IL1A, IL1B, IL1RN, IL2RG, IL33, IL7R, KCNJ5, KCNQ1, KIF11, KRT13, KRT16, KRT17, KRT18, LAMA2, LCN2, LIG1, LIPC, LIPG, LPAR1, LTF, MASP1, MEFV, MKI67, MMP2, MMP3, MPO, MSMO1, MTTP, MUC16, MUC5AC, MUC5B, MVK, MX1, MYB, MYOM2, NIN, NR1D1, NR3C2, OSM, P2RX7, P2RY2, PADI4, PDE2A, PLA2G7, PLAT, PLAU, PLCE1, POLE, POLI, PON1, PPARG, PPARGC1A, PPBP, PPP1R1B, PRG2, PROKR2, PSAT1, PTGFR, PTGIS, PTPN22, PTPRC, PTPRU, RAD51, RASGRP1, RBP1, RECQL4, RILPL1, RRM1, RUNX3, S100A1, S100A8, S100A9, SAA1, SAA2, SELL, SELP, SELPLG, SERPINB2, SFN, SH2D1A, SLC17A5, SLC1A1, SLC26A4, SLC34A2, SLC6A14, SLC7A5, SOCS3, SPARC, SPDEF, SPINK5, SPRR1B, ST3GAL3, STAT4, STIL, STMN1, SULT1A1, TFF1, TG, TGM1, TGM3, TIMP1, TIMP3, TNFAIP3, TNFRSF11B, TNFRSF18, TNNT2, TOP2A, TOPBP1, TREM1, TRPA1, TRPV4, UNG, VCAM1, VIPR1, VLDLR, VWF, WNK4, ZC3H12A
Column: 40246_2026_992_MOESM2_ESM.xlsx-DEGs-Intersection

Paper: PMC13602545
